Paper: PMC4440919
Gene lists read by software from the paper's tables and supplementary files (Rummagene). Names were converted to human gene symbols, whatever the organism studied; row order is not kept.

Column: v1.xml-TABLE_6_1-Biomarker
Genes (5): IL6 ENO2 GFAP MBP S100B

Column: v1.xml-TABLE_6_3-Biomarker
Genes (5): IL6 APOE GFAP ENO2 MBP
